Paper: PMC12828155
Gene lists read by software from the paper's tables and supplementary files (Rummagene). Names were converted to human gene symbols, whatever the organism studied; row order is not kept.

Column: main.nxml-Table_3-Genes
Genes (5): AQP8 CX3CL1 CXCL10 CXCL11 CXCL16
